Paper: PMC5933771
Gene lists read by software from the paper's tables and supplementary files (Rummagene). Names were converted to human gene symbols, whatever the organism studied; row order is not kept.

Column: pone.0196235.s005.xlsx-Sheet1-Unnamed_1
Caption: transcripts analyzed by cDNA microarray, there were 645 differentially abundant transcripts associated with sarcopenia (**S4 Table**)  List of differentially abundant genes associated with sarcopenia.(XLSX)  Click here for additional data file
Genes (456): AADAT, ABCD1, ACADL, ACTR8, ACYP2, ADA2, ADAMTS15, ADAMTS2, ADAMTS7, ADI1, AGAP3, AGO1, AHNAK, AICDA, ALG3, ANAPC1, ANKEF1, ANKRD24, ANKRD36, ANKS6, ARFGEF3, ARHGAP33, ARHGEF6, ARPP19, ATAD3C, ATCAY, ATF4, ATP10B, ATP7B, AVL9, BARX1, BAZ2B, BBIP1, BBS7, BCLAF1, BMS1, BOD1L1, BTNL3, C16orf82, C19orf73, C1D, C1orf116, C20orf141, C6orf52, C8A, CACNB1, CACNB2, CACNG7, CADPS2, CALN1, CBLN1, CBX5, CCDC14, CCDC187, CCDC191, CCDC7, CCDC82, CCDC85C, CD200R1, CDC6, CDH24, CDSN, CEACAM19, CEP128, CEP192, CEP95, CHCHD5, CHD1L, CHST4, CIITA, CISD2, CKB, CLDN3, CLK4, CMC2, CNOT8, COBLL1, COL10A1, COMMD7, CRMP1, CRP, CRYBB3, CRYBG2, CSAG1, CTNNB1, CWF19L2, CXorf58, CYP26B1, CYP3A5, CYP4V2, CYP4Z1, CYRIA, DACT2, DBF4, DBNDD1, DBP, DCTD, DDX46, DEAF1, DEPP1, DHDDS, DIP2B, DLGAP3, DNAI7, DOCK2, DPY19L4, DRAP1, DSN1, DYNC1I1, EDEM1, EIF4E2, EIF5A, ELFN1, ELK4, EN2, ENPP6, EOMES, EPC1, ERMAP, ERVV-1, ESPNL, EXPH5, FAM149A, FBRSL1, FBXL17, FGFBP3, FH, FLOT1, FMO5, FRMD1, FRMD8, FTO, FUBP3, GALR3, GAS2L3, GCFC2, GFI1B, GHRHR, GIMAP6, GIMAP7, GM2A, GNG5, GOSR2, GPR150, GPRC5B, GREB1L, GRIN1, GRIN2D, GRIN3A, GRIN3B, GRIP1, GSE1, GSK3B, GSR, GTSE1, H2AX, HAUS4, HLA-DOB, HLA-DQA1, HLA-DQA2, HLA-DQB1, HLA-DQB2, HLA-DRB5, HOXA3, HPS4, HRK, HSPB9, HTR3E, IL17RE, IL1RAPL1, IL36R, INHBC, INO80D, INVS, IQCH, IST1, KCNK4, KCNRG, KDELR2, KDM8, KHK, KIAA0513, KIF3C, KISS1R, KLHL18, KLK15, KLK5, KPNA4, KSR1, KY, LAT, LENG8, LIMD2, LKAAEAR1, LMF1, LNPEP, LOXHD1, LRP11, LSAMP, LSM11, LSM14B, LTBP2, LYSMD2, MAML1, MAPK1, MAPRE3, MARCHF7, MAST4, MBIP, MBNL3, MBTD1, MCTP1, MCTS1, ME1, MED29, MEIS1, METTL14, METTL21A, METTL3, MICAL3, MIEF1, MIEN1, MLPH, MON1A, MON2, MPG, MRPS10, MTARC1, MTHFSD, MUC8, MYCBPAP, MYO15A, NAPSA, NASP, NDUFA1, NDUFV3, NEBL, NEMP1, NETO2, NEU2, NHLRC3, NHS, NICN1, NLK, NPAT, NRN1, NSUN7, NT5C3B, NTN5, OGA, OLFM1, OR5P2, OR7D2, OST4, P2RX5, PALMD, PAN3, PAPOLG, PARD6A, PARD6G, PARP11, PARP15, PATZ1, PAX9, PBX2, PCBD1, PCNX1, PCNX2, PDK1, PEAR1, PER3, PFKFB3, PGC, PHF20L1, PHKB, PIGX, PLA2G1B, PLEKHA1, PLEKHB1, PLXNA4, POC5, POLR3C, POPDC3, POT1, PPL, PPM1E, PRAF2, PRDM10, PRIM2, PRKACB, PRKAR1A, PRM1, PSMB7, PSME4, PSPH, PTEN, PTP4A2, PTPN20, PTPRT, PTTG2, RALGPS1, RANBP3L, RAVER1, RBAK-RBAKDN, RBM3, RBM4, RBMX2, RCOR2, RECQL5, RERGL, RGS11, RGS9, RHBG, RHOD, RHOQ, RNASEH2C, RNF216, RO60, RPAIN, RUFY3, S100A14, SAPCD2, SARDH, SCAMP5, SCGB3A2, SEC61A2, SEPTIN8, SERF2, SFT2D1, SHPRH, SIK2, SKA2, SLAIN2, SLC11A1, SLC15A2, SLC25A13, SLC25A23, SLC25A27, SLC27A5, SLC34A3, SLC35B3, SLC35B4, SLC39A5, SLC46A1, SLC6A12, SLF1, SLURP1, SMARCA2, SMIM10L2A, SMIM10L2B, SNPH, SOX1, SPCS3, SPDYE1, SPDYE4, SPDYE5, SPIN3, SPNS3, SPTLC1, SRSF6, SRXN1, STK32A, STRA6, STRN, STXBP5L, SUFU, SUPT16H, SYCN, SYCP2, SYNJ1, SYT11, TAF1, TANC2, TAT, TBC1D2B, TCF7L2, TEX38, TFAP2C, TGFBR1, TH, TIMM50, TM7SF3, TMEM209, TMEM223, TOMM7, TPD52, TPD52L1, TPR, TRIB2, TRIM14, TRIM42, TRIM5, TRPC1, TRPM3, TSPAN2, TTC14, TTC9B, TTL, TYR, UBR1, UCN2, UGGT1, UQCC2, USP32, USP33, USP49, UTP14C, UTS2R, VPREB3, VRK1, VSTM4, WDR20, WDR45, WDR76, WNT10A, XKR4, XTBD1, YAF2, YTHDC1, ZBTB8A, ZC2HC1A, ZCCHC7, ZDHHC16, ZDHHC21, ZKSCAN1, ZMYND8, ZNF10, ZNF112, ZNF135, ZNF136, ZNF154, ZNF177, ZNF211, ZNF222, ZNF223, ZNF224, ZNF230, ZNF233, ZNF268, ZNF284, ZNF304, ZNF334, ZNF382, ZNF419, ZNF461, ZNF469, ZNF488, ZNF529, ZNF530, ZNF548, ZNF551, ZNF559, ZNF567, ZNF773, ZSCAN10, ZSCAN30

Column: pone.0196235.s006.xlsx-Sheet1-Unnamed_1
Caption: of myosteatosis, we identified 991 differentially abundant transcripts which mapped to 772 unique genes (**S5 Table**)  List of differentially abundant genes associated with myosteatosis.(XLSX)  Click here for additional data file
Genes (677): ABCC5, ABHD11, ACAA2, ADAM22, ADIPOR2, ADRA2B, AGAP2, AGAP3, AGO1, AK5, AK6, AKAP13, AKAP9, ALDH3B2, ALKBH5, ALOX12, AMBN, AMMECR1, ANK2, ANKIB1, ANKRD40CL, ANXA2, AP1G1, AP1G2, AP2A2, AP5B1, APLP2, APOL1, APOL2, APOO, ARFRP1, ARID1A, ARMC10, ARNT, ARPP19, ARTN, ASIC4, ATM, ATMIN, ATP5MC1, ATP5ME, ATP5MG, ATP5MJ, ATP5MK, ATP5PF, ATP6V0B, ATRAID, AUNIP, B4GALT5, BANK1, BAX, BCAP29, BCS1L, BHMT, BOD1, BOD1L2, BPNT2, BRI3BP, BRK1, BRSK2, C11orf42, C18orf21, C19orf18, C19orf73, C1orf53, C4BPA, C8orf33, C8orf58, C9orf72, CABCOCO1, CABP2, CACHD1, CACNA1E, CACNA2D1, CACNG4, CACUL1, CAMKK2, CAPS, CASKIN1, CASP10, CAVIN1, CCDC122, CCDC14, CCDC150, CCDC6, CCDC88C, CD164, CD5, CD80, CDC42, CDH24, CDH4, CDH6, CDHR1, CEP126, CEP57L1, CEP83, CFAP418, CGGBP1, CHCHD5, CHCT1, CHGB, CHPF2, CHRNA9, CHST1, CIART, CKAP2L, CLCA1, CLDN4, CLGN, CLPSL2, CLSTN2, CMC2, CMYA5, CNR2, COBLL1, COL10A1, COL11A2, COMMD1, COMMD6, COQ7, COQ9, COX4I1, COX7A2L, COX7B, CPAP, CPSF2, CPT1A, CRHBP, CRHR2, CRK, CRLS1, CRYGA, CSF2RB, CSNK1A1, CSNK1E, CST3, CSTF3, CSTPP1, CT55, CTNNB1, CTTN, CYCS, CYTH2, DAOA, DCAF1, DCAF12L1, DCXR, DDA1, DDB2, DDX55, DEAF1, DENND10, DIDO1, DKK4, DLG4, DLL1, DMC1, DPY19L1, DPYSL2, DSEL, DSN1, DSPP, DSTN, DTYMK, DUSP12, DYNC2I2, DYNLL1, DYNLT3, DYRK1A, DZANK1, DZIP1, EBF1, EEF1A1, EEF1E1, EIF1AD, EIF4B, EIF5, EIF5A, ELFN1, EMC8, ENGASE, ENPP1, EPHA10, EPN3, EPOP, EPS8L1, ERLIN2, ETV6, EVI5, EXPH5, FABP5, FAM107A, FAM131B, FAM76A, FANCD2, FASLG, FASTKD1, FBRSL1, FBXO11, FBXO41, FCRL3, FCRLB, FGD2, FGFBP3, FLOT1, FNBP1L, FOXQ1, FRMD8, FRRS1L, FTCDNL1, FUNDC2, FUT8, G2E3, GABRA2, GABRG3, GAS2L3, GATC, GATD1, GDNF, GIPC2, GLG1, GLRX2, GMFB, GNA12, GNAT1, GNG10, GNG12, GNG5, GOLT1B, GP1BB, GPBP1L1, GPER1, GPR142, GPR18, GPR20, GPR37, GREB1, GRIN1, GRM7, GSX2, GTF2H3, GTF2H5, GUCA1A, H2AJ, HAPLN1, HAPLN4, HCN4, HEPACAM, HES7, HEXIM1, HK2, HLA-A, HLA-C, HMGA1, HMGN2, HNF4A, HNRNPUL1, HP1BP3, HPGD, HRG, HSDL2, HSPB9, HYAL4, ICA1, IFI6, IFNA4, IFNA5, IGFBP5, IGH, IL1RAPL1, IL36R, IL5, INAFM1, ING1, INHBC, INIP, INO80D, INSL5, INTS1, IPO7, IQCF6, ITPRIPL2, ITSN1, JPH3, JTB, KATNBL1, KCNH3, KCNH5, KCNJ8, KCNV2, KCTD1, KDELR2, KDM8, KGD4, KIF21B, KIF22, KIZ, KLHL28, KLRG2, KPNA6, KRT10, KRT86, KRTAP6-3, KYAT1, L3MBTL4, LAMA1, LAMP1, LAMTOR5, LARP1, LARP4, LCE4A, LCE5A, LGR4, LINGO2, LKAAEAR1, LMX1B, LNPEP, LPA, LRPPRC, LRRC58, LXN, LYRM2, MAGT1, MAN1C1, MAP2K6, MAP3K13, MATN1, MBNL3, MCFD2, METTL22, METTL2B, METTL5, MEX3D, MGAT3, MIB1, MICOS13, MLH3, MLLT6, MLN, MMACHC, MMP13, MORF4L2, MPP4, MPPE1, MPV17L, MRPL12, MRPL17, MRPL20, MRPL30, MRPL34, MRPL42, MRPL46, MRPS10, MRPS15, MRPS16, MTFP1, MTHFSD, MTMR11, MTRES1, MYH8, MYO1E, MYO9A, MZT2B, NAA35, NAAA, NAPG, NCBP2AS2, NCR2, NDE1, NDFIP1, NDUFA1, NDUFA3, NDUFA5, NDUFB1, NDUFB3, NDUFB5, NEDD8, NEFL, NEK4, NEXMIF, NFIA, NFS1, NKAP, NKX2-8, NLRC3, NOL10, NPAS1, NPAS3, NRN1, NT5DC3, NUCKS1, NUDT3, NUMBL, OAZ3, ODAD4, OGDHL, OLA1, OLFM1, OR1A1, OR2M2, OR3A3, ORC6, OSBP2, OST4, OTX2, OXR1, P2RX2, P2RX5, PABIR3, PALM2AKAP2, PALMD, PARD3B, PARD6G, PARP8, PASD1, PAX8, PBK, PCDHB13, PCM1, PCNX4, PCSK1N, PDCD4, PDGFRB, PDPK1, PEX10, PEX6, PFDN1, PGBD4, PGGT1B, PHC1, PHF2, PHOX2A, PIF1, PIGX, PIM2, PIP5K1A, PKHD1, PKLR, PKNOX1, PLD3, PLEKHJ1, PLK4, PNPLA4, POFUT1, POLR2F, POLR2L, POMP, PON3, POU3F3, PPIL1, PPM1L, PPP1R15B, PPP1R3G, PPP6R3, PRB4, PRDX2, PRELID1, PRKAR1A, PRLH, PROKR1, PRPH, PRR15, PRR21, PRR36, PRR7, PRRC1, PRRG1, PSMB7, PSMD14, PSME1, PSME3IP1, PTMA, PTPRN, PXMP4, QTGAL, R3HDM2, RAB5IF, RABL3, RAD51AP1, RALA, RALGAPA2, RALY, RANBP3L, RAP1A, RAP1GAP2, RBM14, RBM18, RC3H2, REC114, RFX2, RFX3, RGR, RGS5, RHOQ, RHOV, RIOX1, RNASE7, RNASEH1, RNF121, RNF141, RNF17, RNF20, RNF207, RPE, RPL6, RPN2, RPS3, RPS4X, RPS5, RPUSD3, S100A16, S100A9, SAFB, SAMD5, SBNO1, SCARB2, SCARF2, SCGB3A2, SCPEP1, SDHAF3, SDHD, SEC22B, SEMA3A, SEPTIN3, SERPINB6, SH3RF3, SHD, SHOX2, SKA2, SLC11A1, SLC17A3, SLC22A6, SLC22A7, SLC25A11, SLC25A33, SLC25A51, SLC26A7, SLC35A3, SLC39A3, SLC44A5, SLC4A11, SLC4A8, SLC71A1, SLC8B1, SMCHD1, SMIM12, SMIM8, SNAI2, SNRPN, SNTG1, SNURF, SOX30, SPAM1, SPCS1, SPIB, SPIRE2, SPN, SPOPL, SPPL2B, SRGAP1, SRGAP2, SRRM1, SRSF11, SRSF8, SSB, ST13, STIMATE, SUB1, SUMO2, SUN1, SYCE1L, SYN1, SYNJ2BP, TAC3, TAF13, TAF5L, TAS1R2, TAS2R9, TAT, TBC1D25, TBL1XR1, TC2N, TDO2, TES, TEX261, TFAP2E, TFDP3, TGFBR1, THRAP3, TIMM8A, TIRAP, TLX2, TMEM126A, TMEM145, TMEM158, TMEM164, TMEM167A, TMEM179B, TMEM183A, TMEM185B, TMEM216, TMEM223, TMEM230, TMEM31, TMEM50B, TMEM86B, TMOD3, TMX1, TMX3, TNP2, TNRC18, TOGARAM2, TPH1, TPST1, TRAM2, TRIM11, TRIOBP, TRIP11, TRNT1, TROAP, TSBP1, TSTD3P, TTC38, TTL, TUBB4A, TUBG2, TXK, TXN2, TXNRD1, TYR, UBA6, UBE2J2, UBFD1, UCHL3, UFM1, UGT2B4, USP48, USP7, UTS2R, VAMP5, VN1R3, VPS29, WARS2, WDHD1, WDR6, WFDC12, WFDC9, WNT6, WSCD2, YKT6, YTHDC1, YY1, ZBED2, ZC3H4, ZCCHC12, ZCCHC7, ZDHHC15, ZEB2, ZFPM1, ZKSCAN4, ZMIZ1, ZMYND19, ZNF284, ZNF333, ZNF396, ZNF479, ZNF514, ZNF527, ZNF548, ZNF579, ZNF738, ZNF778, ZNF804B, ZNF880, ZSCAN10, ZSCAN18
